Gene lists read by software from the paper's tables and supplementary files (Rummagene). Names were converted to human gene symbols, whatever the organism studied; row order is not kept.

Genes (10): BRMS1L, CLEC2L, FARP1, HEATR1, KLRG2, MAGEB5, MIGA2, PRAMEF8, STK24, ZFAT
Column: viruses-14-00886.nxml--Gene_Symbol
Caption: association with at least once cancer disease site in at least one genetic database (**Table 1**)  HBRV integration sites: common insertion site (CIS) genes associated with human tumorsPTEN *RANBP2 *PRAMEF8MB21D2 *CLEC2LKLRG2ZFATMAGEB5HEATR1ORC1 *FARP1STK24BRMS1LDCAKD *SSB *SPOCK3 *FAM73B

Paper: PMC9146342
